Paper: PMC3444640
Source: Rummagene, which extracts columns of genes from supplementary tables. Genes are given as human symbols even where the study used another organism, and not in the table's order.

Column: v1.xml-Table_1-Time_of_each_blood_draw_referenced_to_initiation_of_treatment
Genes (8): CCNJL, FER1L5, HABP4, MAP3K5, MLLT3, NKD1, SLC25A24, USP46
